Paper: PMC4282953
Source: Rummagene, which extracts columns of genes from supplementary tables. Genes are given as human symbols even where the study used another organism, and not in the table's order.

Column: v1.xml-Table_2-Unnamed_1
Genes (5): PER1, CRY1, NPAS2, BMAL1, PER2

Column: v1.xml-Table_3-Unnamed_0
Genes (12): NPAS2, TIMELESS, BMAL1, MTNR1B, PER1, PER3, MTNR1A, CRY2, CSNK1E, CRY1, CLOCK, PER2
